Paper: PMC10897366
Source: Rummagene, which extracts columns of genes from supplementary tables. Genes are given as human symbols even where the study used another organism, and not in the table's order.

Column: 41419_2024_6551_MOESM1_ESM.pdf-5-Antibody
Genes (7): HRAS, BAX, BCL2, BAD, BAK1, KRAS, MKI67
